Paper: PMC12452269
Source: Rummagene, which extracts columns of genes from supplementary tables. Genes are given as human symbols even where the study used another organism, and not in the table's order.

Column: btaf481.nxml-Table_2-Main_G
Genes (12): BTBD3 FLRT3 FRA10AC1 INTS7 INTS9 KBTBD2 RAB35 STK24 TCTA TLNRD1 TRIB3 ZKSCAN4

Column: btaf481.nxml-Table_3-Main_G
Genes (8): ALK CAV3 FCGR2A GALNT9 NLRC5 OTOP3 PKP1 SCG2
